Paper: PMC4690743
Gene lists read by software from the paper's tables and supplementary files (Rummagene). Names were converted to human gene symbols, whatever the organism studied; row order is not kept.

Column: v1.xml-Table_2-Gene_Symbol
Genes (22): GATA3, P4HTM, REM2, PEX11A, MAP3K13, CFLAR, ARL6IP1, FAIM, ARMCX2, SHPRH, PTGR1, MSANTD1, STAT4, STAR, MCCC2, SCML4, GABRR1, FUT1, DTNB, ARMCX6, OTP, ACRV1

Column: v1.xml-Table_3-Gene_Symbol
Genes (16): ARMCX3, REM2, FAIM, STAT4, MAP3K13, ARL6IP1, ACRV1, FUT1, PTGR1, TRIM25, ARMCX6, GATA3, ARMCX2, MSANTD1, SLC32A1, SCML4
